Gene lists read by software from the paper's tables and supplementary files (Rummagene). Names were converted to human gene symbols, whatever the organism studied; row order is not kept.

Genes (7): PYCR1, HPRT1, TBP, SYMPK, B2M, ACTB, GUSB
Column: 41598_2022_Article_15277.nxml--Sample_status_number; 41598_2022_Article_15277.nxml--Sample_status
Caption: Table **7**  GEO microarray dataset statistics for eight selected reference genesNormalSYMPKGUSBACTBTBPB2MHPRT1PYCR1PTCFTAFTCMTCPDTCATC

Genes (8): B2M, PYCR1, SYMPK, GAPDH, HPRT1, TBP, GUSB, ACTB
Column: 41598_2022_Article_15277.nxml--Gene_name
Caption: Table **7**  GEO microarray dataset statistics for eight selected reference genesNormalSYMPKGUSBACTBTBPB2MHPRT1PYCR1PTCFTAFTCMTCPDTCATC

Genes (8): SYMPK, B2M, ACTB, GUSB, PYCR1, TBP, ATM, HPRT1
Column: 41598_2022_Article_15277.nxml--Sample_type
Caption: Table **7**  GEO microarray dataset statistics for eight selected reference genesNormalSYMPKGUSBACTBTBPB2MHPRT1PYCR1PTCFTAFTCMTCPDTCATC

Paper: PMC9249883
